Paper: PMC9525760
Gene lists read by software from the paper's tables and supplementary files (Rummagene). Names were converted to human gene symbols, whatever the organism studied; row order is not kept.

Column: CMMM2022-9272709.nxml--Hub_genes
Caption: drawing the Venn diagram. The expressions of related miRNAs and mRNAs are shown in **Table 3**  miRNA and mRNA expression with potential relationshipmiRNAmiR-146bmiR-1miR-146amiR-27bmiR-320miR-30a-5pmRNAPOLR2LUQCR11PHPT1NDUFA3AURKAIP1MRPL41COX4I1ATP5DNDUFB10NDUFS7COX6B1POLR2J
Genes (13): ATP5F1D, AURKAIP1, COX4I1, COX6B1, MRPL41, NDUFA3, NDUFB10, NDUFB7, NDUFS7, PHPT1, POLR2J, POLR2L, UQCR11

Column: CMMM2022-9272709.nxml--Unnamed_0
Genes (12): ATP5F1D, AURKAIP1, COX4I1, COX6B1, MRPL41, NDUFA3, NDUFB10, NDUFS7, PHPT1, POLR2J, POLR2L, UQCR11
